Paper: PMC4333262
Gene lists read by software from the paper's tables and supplementary files (Rummagene). Names were converted to human gene symbols, whatever the organism studied; row order is not kept.

Column: 13569_2015_Article_21.nxml--Unnamed_0
Caption: Immunostaining was performed for EMA, cytokeratin AE1/AE**3**  Details of the antibodies used in this studyEMACKAE1/AE3SMADESMCD34CD117S-100TLE1BCL2CD56CD99DOG1
Genes (8): CD34 BCL2 SMN1 KIT ANO1 TLE1 CD99 NCAM1
